Source: Rummagene, which extracts columns of genes from supplementary tables. Genes are given as human symbols even where the study used another organism, and not in the table's order.

Genes (9): APBB3, BCHE, CA6, EGFR, OCA2, REN, SMPD1, STC1, UGT1A6
Column: v1.xml-Table_2-Gene_symbol

Paper: PMC8221080
